Paper: PMC4254023
Gene lists read by software from the paper's tables and supplementary files (Rummagene). Names were converted to human gene symbols, whatever the organism studied; row order is not kept.

Column: v1.xml-Table_2-Proteinname
Genes (19): ADD1, AHNAK, AKAP1, AKAP13, AKAP8, AKT1S1, ARHGAP5, ARHGEF11, CDC23, CDC42EP4, FLNA, H1-3, H1-5, IRS1, MPRIP, PLN, PPP1R12A, RPS6, RPTOR
